Paper: PMC2927472
Source: Rummagene, which extracts columns of genes from supplementary tables. Genes are given as human symbols even where the study used another organism, and not in the table's order.

Column: 1471-2156-11-74.nxml--Gene
Genes (6): CRHR2, MC2R, NR3C1, POMC, RYR1, UCN

Column: 1471-2156-11-74-S1.XLS-S1-Table_S1_PCR_and_RFLP_assay_conditions
Caption: **1**  Additional file 1Tables S1 to S6. Primer sequences, PCR and genotyping assay conditions, results of the IMpRH mapping  Click here for file
Genes (6): AVPR1B, CRHBP, CRHR1, MC2R, NR3C1, UCN

Column: 1471-2156-11-74-S1.XLS-S5-Table_S5_Primers_and_PCR_conditions_used_for_IMpRH_mapping; 1471-2156-11-74-S1.XLS-S6-Table_S6_Mapping_position_of_the_candidate_genes_obtained_using_the_IMpRH_panel
Caption: **1**  Additional file 1Tables S1 to S6. Primer sequences, PCR and genotyping assay conditions, results of the IMpRH mapping  Click here for file
Genes (8): AVP, AVPR1B, CRHBP, CRHR1, CRHR2, NR3C1, POMC, UCN
